Paper: PMC11971151
Gene lists read by software from the paper's tables and supplementary files (Rummagene). Names were converted to human gene symbols, whatever the organism studied; row order is not kept.

Column: 277_2025_Article_6189.nxml-Table_1-Order
Genes (5): CD163, CD274, CD68, CD8A, TNFRSF8
